Paper: PMC11387829 (part 2 of 2)
Gene lists read by software from the paper's tables and supplementary files (Rummagene). Names were converted to human gene symbols, whatever the organism studied; row order is not kept.

Column: 41419_2024_7045_MOESM4_ESM.pdf-107-CAMK2A
Genes (16): CARS1, CCL26, CDK11A, CDK11B, CHD4, COX4I1, CSNK2B, DDR1, DDX1, DHX15, DIABLO, DIO2, EIF4B, EPRS1, ERCC2, ERCC3

Column: 41419_2024_7045_MOESM4_ESM.pdf-108-EWSR1
Genes (19): FAM20B, FCER2, FST, FXN, GARS1, GET3, GTF2F2, GYPC, H2BC12L, HSPA14, IDE, INO80, INTS3, JAK1, KARS1, KCNN4, KIF5B, KRT17, LATS1

Column: 41419_2024_7045_MOESM4_ESM.pdf-109-LATS2
Genes (17): MAP2K7, MAT2B, MCM3, MT-CO3, MTREX, MVP, MYO6, NEDD4L, NEK3, NPPC, NR4A1, NUMA1, OPLAH, P2RX6, PDGFA, PDIA3, PDYN

Column: 41419_2024_7045_MOESM4_ESM.pdf-110-PFKFB2
Genes (18): PLK2, POLR2H, POU2F1, PPP1R12A, PRDX4, PRDX6, PRKAR1A, PRKG2, PSAP, PSMC3, PSMC4, RARA, REL, RHD, RIPK2, RPLP0, RUVBL1, SARS1

Column: 41419_2024_7045_MOESM4_ESM.pdf-111-SLC2A1
Genes (15): ABCA1, SLC2A5, SLC4A1, STK16, TCP1, TGFBR1, TLR2, TOP2A, TRA2B, TRPM7, TUBB, UBA1, VASP, XPA, XPC

Column: 41419_2024_7045_MOESM4_ESM.pdf-112-RPS6KA5
Genes (17): ADM, AGPS, AHSP, AIFM2, AIFM3, AKAP1, AKAP5, ALDH1A2, ALOX12, CA2, CAMK1, CAMK4, CAMKK2, CAST, CHDH, CHRM3, COQ6

Column: 41419_2024_7045_MOESM4_ESM.pdf-113-CRY1
Genes (20): CRY2, CRYL1, CYB5R1, CYB5R2, CYB5R4, CYB5R5, CYP24A1, CYP27B1, D2HGDH, DHCR24, DMGDH, DUOX1, DUOX2, DUS1L, DUS2, DUS3L, DUS4L, EDN2, ERO1A, ERO1B

Column: 41419_2024_7045_MOESM4_ESM.pdf-114-ETFA
Genes (12): ETFB, ETFDH, EZR, FDXR, FGR, FMO1, FMO2, FMO4, FMO5, FOXRED1, FOXRED2, GCGR

Column: 41419_2024_7045_MOESM4_ESM.pdf-115-GDNF
Genes (16): GFER, GPD2, GRK2, HBEGF, HK2, HMOX2, HNF4A, HTR1B, IAPP, KDM1B, KMO, L2HGDH, LPAR3, MAP3K1, MAP3K12, MICAL1

Column: 41419_2024_7045_MOESM4_ESM.pdf-116-MICAL2
Genes (13): COXFA4, MICAL3, MSBP1, MT-ND2, MTO1, NDOR1, NDUFA1, NDUFA10, NDUFA11, NDUFA12, NDUFA13, NDUFA2, NDUFA3

Column: 41419_2024_7045_MOESM4_ESM.pdf-117-NDUFA4L2
Genes (15): NDUFA6, NDUFA7, NDUFA8, NDUFA9, NDUFAB1, NDUFB1, NDUFB11, NDUFB2, NDUFB3, NDUFB4, NDUFB5, NDUFB7, NDUFB9, NDUFC2, NDUFS1

Column: 41419_2024_7045_MOESM4_ESM.pdf-118-NDUFS2
Genes (18): NDUFS3, NDUFS5, NDUFS6, NDUFS7, NDUFS8, NDUFV1, NDUFV2, NOX1, NOX3, NOX4, NOX5, NPTXR, NTRK2, OXNAD1, PAOX, PCYOX1, PCYOX1L, PDP2

Column: 41419_2024_7045_MOESM4_ESM.pdf-119-PIPOX
Genes (17): PPBP, PPOX, PRKACB, PRKACG, PRKX, PRODH2, PYROXD1, PYY, QSOX1, QSOX2, RARS1, RETSAT, RNLS, SARDH, SC5D, SCARB1, SCG2

Column: 41419_2024_7045_MOESM4_ESM.pdf-120-SDHA
Genes (15): SDHC, SDHD, SFTPB, SGK1, SLC5A1, SMARCA4, SMOX, SQLE, SQOR, STAR, STEAP1, STEAP2, STEAP3, STEAP4, TAP2

Column: 41419_2024_7045_MOESM4_ESM.pdf-121-TBXA2R
Genes (14): ANAPC11, ANG, CSDE1, ETS2, NR4A2, OMP, PABPC1, SRRM1, SRSF5, SRSF6, TPR, TRH, UGT1A4, VCL

Column: 41419_2024_7045_MOESM4_ESM.pdf-122-APBB1
Genes (18): APOBEC3F, ARHGDIB, BACE1, BMAL1, BUB3, CACNA1A, CASP10, CCL2, CCNL1, CD69, CDC14A, CDC14B, CDC27, CDCA5, CDKN1C, CDKN2C, CEBPZ, CEP290

Column: 41419_2024_7045_MOESM4_ESM.pdf-123-CHTF8
Genes (19): CKAP4, CKS1B, CLDN2, CXCL5, CYTH2, DCN, DCT, DENR, DNM1, DPYSL2, DUSP6, E2F4, EIF5A, FBL, FOXP2, FTCD, FZR1, GGA3, GLI1

Column: 41419_2024_7045_MOESM4_ESM.pdf-125-NDC80
Genes (16): NEDD1, NFYC, OPN4, PA2G4, PDCD4, PER2, PIN1, PPM1D, PSEN2, PTPN6, RELA, RGS4, RPLP1, RPLP2, RPTOR, SASH1

Column: 41419_2024_7045_MOESM4_ESM.pdf-126-SIRPA
Genes (18): SLC5A6, SMAD2, SMC1A, SNAP91, SOS1, STIL, STIM1, STXBP1, SYNPO, TAF1, TAGLN, TFDP1, TFE3, TFF1, TLE5, TLN1, TMEM70, TNFAIP3

Column: 41419_2024_7045_MOESM4_ESM.pdf-127-TRIP13
Genes (17): ALPL, APOA2, DPAGT1, ELF3, ETV7, GUSB, H2AC4, HNRNPD, HNRNPH1, MAP2K6, POLK, SLC25A19, SNRNP70, TXN, USP33, VSNL1, WDR77

Column: 41419_2024_7045_MOESM4_ESM.pdf-128-SNRPA1
Genes (17): AAK1, AARS2, AASS, ABCA2, ABCA3, BMPR1A, CDK17, CDK19, DDX46, DDX47, DDX5, LRSAM1, RFK, SRSF9, TAS1R1, TNNC2, UHMK1

Column: 41419_2024_7045_MOESM4_ESM.pdf-129-ABCB4
Genes (11): ABCB6, ABCC3, ABCC8, ABCC9, ABCD1, ABCD2, ABCD3, ABCF1, ABCG1, ABCG5, ABCG8

Column: 41419_2024_7045_MOESM4_ESM.pdf-130-ABL2
Genes (19): ACTR1A, ACTR2, ACVR1, ACVR1B, ACVR1C, ACVR2A, ACVR2B, ACVRL1, ADAM17, ADAMTSL1, ADM2, ADPGK, AFG3L2, AGK, AGRP, AIMP1, AKAP8, AKAP9, PALM2AKAP2

Column: 41419_2024_7045_MOESM4_ESM.pdf-131-AKT2
Genes (17): AKT3, ALDH18A1, ALPI, AMFR, AMHR2, ANPEP, ANXA6, APOC3, ARAF, AREG, ARRB2, ASCC3, ASIC5, ASIP, ATAD1, ATAD2, ATF1

Column: 41419_2024_7045_MOESM4_ESM.pdf-132-ATF3
Genes (16): ATF5, ATF7, ATP10A, ATP10D, ATP11A, ATP11B, ATP11C, ATP12A, ATP13A1, ATP13A2, ATP13A3, ATP13A5, ATP1A2, ATP1A3, ATP1A4, ATP1B1

Column: 41419_2024_7045_MOESM4_ESM.pdf-133-ATP1B2
Genes (14): ATP1B3, ATP1B4, ATP2A1, ATP2B1, ATP2B2, ATP2B3, ATP2B4, ATP2C1, ATP4A, ATP4B, ATP5IF1, ATP5MC1, ATP5MC3, ATP5PB

Column: 41419_2024_7045_MOESM4_ESM.pdf-134-ATP5PF
Genes (15): ATP5PO, ATP6AP1, ATP6V0A4, ATP6V0C, ATP6V0D2, ATP6V0E1, ATP6V1A, ATP6V1B1, ATP6V1B2, ATP6V1C1, ATP6V1C2, ATP6V1E1, ATP6V1F, ATP6V1G1, ATP6V1G2

Column: 41419_2024_7045_MOESM4_ESM.pdf-135-ATP6V1G3
Genes (14): ATP6V1H, ATP7A, ATP7B, ATP8B1, ATP8B2, ATP8B3, ATP8B4, ATP9A, ATP9B, ATRX, AVPR2, BATF, BCKDK, BCR

Column: 41419_2024_7045_MOESM4_ESM.pdf-136-BHLHE40
Genes (15): BIRC6, BLK, BMP2K, BMPR1B, BMX, BRIP1, BRSK1, BRSK2, BST1, BTAF1, BUB1, CADPS, CALCR, CALCRL, CALR

Column: 41419_2024_7045_MOESM4_ESM.pdf-137-CAMK1D
Genes (19): CAMK1G, CAMK2B, CAMK2D, CAMKK1, CANX, CAP1, CAPN1, CAPN2, CARNS1, CARS2, CARTPT, CASK, CASP7, CASR, CAV2, CBLC, CBR3, CCL22, CD63

Column: 41419_2024_7045_MOESM4_ESM.pdf-138-CDC34
Genes (18): CDC42BPG, CDK10, CDK12, CDK13, CDK14, CDK15, CDK18, CDK3, CDK8, CDKL2, CDKL3, CDKL5, CDT1, CENPE, CERK, CGAS, CGB3, CHD1

Column: 41419_2024_7045_MOESM4_ESM.pdf-139-CHD1L
Genes (13): CHD2, CHD3, CHD5, CHD6, CHD7, CHD8, CHD9, CHFR, CHKB, CHPT1, CIITA, CILK1, CKMT1B

Column: 41419_2024_7045_MOESM4_ESM.pdf-140-CLCA1
Genes (14): CLCN2, CLK1, CLK2, CLK4, CLN3, CLPB, CLPX, CLU, CMPK2, CNGB1, CNGB3, CNOT4, COP1, CORT

Column: 41419_2024_7045_MOESM4_ESM.pdf-141-CPQ
Genes (18): CR1, CREB3, CREB3L1, CREB3L2, CREB3L3, CREB5, CREM, CRHR1, CRHR2, CRTC1, CRTC2, CRTC3, CRYAA, CRYM, CSK, CSNK1G2, CTDSPL, CTPS2

Column: 41419_2024_7045_MOESM4_ESM.pdf-142-CUL1
Genes (15): CXCL1, CYB5A, CYC1, CYP11A1, CYP11B1, CYP11B2, CYP17A1, CYP27A1, CYP7A1, DAPK2, DAPK3, DCLK2, DDR2, DDX10, DDX11

Column: 41419_2024_7045_MOESM4_ESM.pdf-143-DDX17
Genes (24): DDX18, DDX19A, DDX19B, DDX20, DDX21, DDX23, DDX24, DDX27, DDX28, DDX31, DDX39A, DDX39B, DDX3Y, DDX4, DDX42, DDX43, DDX49, DDX50, DDX51, DDX52, DDX54, DDX55, DDX56, RIGI

Column: 41419_2024_7045_MOESM4_ESM.pdf-144-DDX59
Genes (22): DDX6, DDX60, DDX60L, DFFA, DFFB, DGKA, DGKB, DGKD, DGKE, DGKH, DGKI, DGKQ, DGKZ, DHX16, DHX29, DHX30, DHX32, DHX33, DHX34, DHX35, DHX36, DHX37

Column: 41419_2024_7045_MOESM4_ESM.pdf-145-DHX38
Genes (18): DHX40, DHX57, DHX58, DHX8, DHX9, DISC1, DLK1, DMC1, DMTN, DNA2, DNAJA2, DNAJB1, DNM1L, DPH6, DQX1, DRD3, DRD5, DSTN

Column: 41419_2024_7045_MOESM4_ESM.pdf-146-DSTYK
Genes (11): DUSP1, DYNC1H1, DYRK1B, DYRK2, DYRK3, DYRK4, DZIP3, EARS2, EIF2AK1, EIF2AK3, EIF2AK4

Column: 41419_2024_7045_MOESM4_ESM.pdf-147-EIF2S2
Genes (21): EIF2S3, EIF4H, ENDOG, ENOPH1, EPB42, EPHA1, EPHA2, EPHA4, EPHA7, EPHA8, EPHB1, EPHB2, EPHB3, EPHB6, ERBB3, ERBB4, ERCC5, ERCC6L, ERN2, ESRRA, ETNK1

Column: 41419_2024_7045_MOESM4_ESM.pdf-148-ETNK2
Genes (19): ETV4, EXO1, F2R, F8, FANCL, FANCM, FARP1, FARS2, FARSA, FARSB, FBH1, FCGR2A, FCSK, FDFT1, FDX1, FEN1, FER, FES, FGFR4

Column: 41419_2024_7045_MOESM4_ESM.pdf-149-FHL1
Genes (18): FICD, FIGNL1, FKBP4, FLII, FLOT1, FLT1, FLT4, FMN1, FN3K, FOSL1, FRK, FTMT, FUBP1, FURIN, G3BP1, GABBR1, GAD2, GAK

Column: 41419_2024_7045_MOESM4_ESM.pdf-150-GALK1
Genes (19): GALK2, GATB, GATC, GCA, GCLC, GHRHR, GHRL, GIP, GJA5, GK2, GK3, GK5, GLP1R, GLYCTK, GMNN, GNAT3, GNE, GNRHR, GPBAR1

Column: 41419_2024_7045_MOESM4_ESM.pdf-151-GPHA2
Genes (15): GPHB5, GPR17, GRK3, GRK5, GRK7, GRM7, GSK3A, GTF2H2, GTF2H4, GUCA1A, GUCA2A, H1-0, H6PD, HARS1, HARS2

Column: 41419_2024_7045_MOESM4_ESM.pdf-152-HBA2
Genes (12): HCK, HCN1, HCN2, HCN3, HCN4, HDC, HELB, HELQ, HERC1, HERC2, HFM1, HIPK1

Column: 41419_2024_7045_MOESM4_ESM.pdf-153-HK1
Genes (17): HK3, HKDC1, HMGB2, HPR, HPX, HRH4, HSF1, HSPA6, HSPA9, HSPE1, HSPH1, HTN3, HTR1D, HTR4, HUWE1, HYOU1, IARS1

Column: 41419_2024_7045_MOESM4_ESM.pdf-154-IARS2
Genes (17): IBSP, IDNK, IFIH1, IGFBP4, IGHMBP2, IKBKE, IL7, ILK, INHA, INSL3, INSRR, IP6K3, IPMK, IPPK, IRAK1, IRAK2, IRAK3

Column: 41419_2024_7045_MOESM4_ESM.pdf-155-IRAK4
Genes (15): ISG15, ITGA2, ITGB3, ITK, ITPK1, ITPKA, ITPKB, ITPKC, JDP2, JUND, KATNA1, KATNAL1, KATNAL2, KATNB1, KCNA10

Column: 41419_2024_7045_MOESM4_ESM.pdf-156-KCNE3
Genes (8): KCNH1, KCNH3, KCNH4, KCNH5, KCNH6, KCNH7, KCNH8, KCNJ1

Column: 41419_2024_7045_MOESM4_ESM.pdf-157-KCNJ6
Genes (19): KCNJ8, KCNN1, KHK, KIF16B, KIF22, KIF2C, KIFC1, KIR3DL1, KLF6, KRT15, KRT19, LALBA, LARS1, LARS2, LDHC, LGALS3, LGALS4, LIG3, LIG4

Column: 41419_2024_7045_MOESM4_ESM.pdf-158-LIPE
Genes (16): LMNA, LMTK2, LNX1, LONP1, LRAT, LRRK1, LTB4R, LUC7L3, LYN, LZTS1, MAK, MAP2K2, MAP2K3, MAP2K4, MAP2K5, MAP3K10

Column: 41419_2024_7045_MOESM4_ESM.pdf-159-MAP3K11
Genes (11): MAP3K13, MAP3K14, MAP3K2, MAP3K20, MAP3K3, MAP3K4, MAP3K5, MAP3K6, MAP3K7, MAP3K9, MAP4K2

Column: 41419_2024_7045_MOESM4_ESM.pdf-160-MAP4K3
Genes (13): MAP4K4, MAP4K5, MAPK11, MAPK12, MAPK13, MAPK15, MAPK4, MAPK6, MAPK7, MAPK8IP1, MAPKAPK2, MAPKAPK3, MAPKAPK5

Column: 41419_2024_7045_MOESM4_ESM.pdf-161-MARCHF1
Genes (14): MARCHF10, MARCHF2, MARCHF3, MARCHF5, MARCHF6, MARCHF7, MARCHF8, MARCHF9, MARCKS, MARK1, MARK2, MARK3, MARK4, MARS1

Column: 41419_2024_7045_MOESM4_ESM.pdf-162-MARS2
Genes (14): MAST1, MAST2, MAST4, MASTL, MATK, MBL2, MC1R, MC2R, MC3R, MCAM, MCCC1, MCCC2, MCM2, MCM4

Column: 41419_2024_7045_MOESM4_ESM.pdf-163-MCM5
Genes (15): MCM6, MCM7, MCM8, MCM9, ME2, MEIS1, MELK, MET, MGRN1, MIB1, MINK1, MKKS, MKNK2, MLKL, MMAB

Column: 41419_2024_7045_MOESM4_ESM.pdf-164-MMP13
Genes (16): MMP14, MMUT, MOCS3, MOK, MOS, MOV10, MOV10L1, MPP3, MRGPRD, MRGPRX2, MST1R, MT-ND5, MTPAP, MUSK, MVD, MVK

Column: 41419_2024_7045_MOESM4_ESM.pdf-165-MYBPC1
Genes (25): MYBPC3, MYCBP2, MYH1, MYH10, MYLIP, MYLK2, MYLK3, MYO1A, MYO1C, MYO3A, MYO3B, MYO5A, MYO9B, NADK, NADK2, NADSYN1, NAE1, NAGA, NAGK, NAPA, NAPG, NARS1, NARS2, NAV2, NAXD

Column: 41419_2024_7045_MOESM4_ESM.pdf-166-NCOA2
Genes (20): NCOR1, NCOR2, NEDD4, NEDD8, NEFL, NEK1, NEK11, NEK2, NEK4, NEK6, NEK7, NEK8, NEK9, NKX2-1, NMNAT2, NMNAT3, NMRK1, NMRK2, NNT, NPC1

Column: 41419_2024_7045_MOESM4_ESM.pdf-167-NPC1L1
Genes (19): NPFF, NPVF, NPY1R, NPY4R, NPY5R, NR0B1, NR1H3, NR1I3, NRG1, NRP1, NSF, NTN1, NUAK1, NUDT18, NXF1, OLR1, OPA1, OPRK1, OPRL1

Column: 41419_2024_7045_MOESM4_ESM.pdf-168-OPRM1
Genes (18): OR4D2, OXSR1, P4HB, PAK2, PANK1, PANK2, PANK3, PANK4, PAPOLA, PAPOLG, PARG, PARP10, PARP2, PARP4, PARP6, PARS2, PASK, PBK

Column: 41419_2024_7045_MOESM4_ESM.pdf-169-PC
Genes (16): PCCB, PCSK2, PDC, PDE4DIP, PDGFRA, PDIA4, PDK1, PDK2, PDK3, PDK4, PDP1, PENK, PEX5, PEX6, PFKFB1, PFKL

Column: 41419_2024_7045_MOESM4_ESM.pdf-170-PFKP
Genes (16): PFN1, PHB1, PHKA2, PHKG1, PHKG2, PHOX2B, PI4KA, PI4KB, PIF1, PIKFYVE, PIM1, PIM2, PIM3, PINK1, PIP4K2A, PIP4K2B

Column: 41419_2024_7045_MOESM4_ESM.pdf-171-PIP4K2C
Genes (20): PIP5K1C, PJA1, PKIB, PKIG, PKMYT1, PKN2, PKN3, PLA2G1B, PLA2G6, PLCB4, PLCD3, PLCG2, PLCL1, PLG, PLIN1, PLK3, PLK4, PMVK, PNOC, POLR1A

Column: 41419_2024_7045_MOESM4_ESM.pdf-172-POLR1B
Genes (22): POLR1D, POLR1E, POLR1F, POLR1H, POLR2B, POLR2C, POLR2D, POLR2E, POLR2F, POLR2G, POLR2I, POLR2J, POLR2J2, POLR2K, POLR3A, POLR3B, POLR3C, POLR3D, POLR3E, POLR3F, POLR3G, POLR3GL

Column: 41419_2024_7045_MOESM4_ESM.pdf-173-POLR3H
Genes (16): POLR3K, PON3, POU1F1, PPCS, PPIP5K1, PPIP5K2, PPP1R1A, PPP5C, PRDX2, PRG2, PRKAR1B, PRKAR2A, PRKCD, PRKCE, PRKCG, PRKCH

Column: 41419_2024_7045_MOESM4_ESM.pdf-174-PRKCQ
Genes (20): PRKD1, PRKD2, PRKD3, PRNP, PRP4K, PRPF19, PRPF4, PSKH1, PTBP1, PTGDR, PTGER1, PTGER2, PTGER3, PTGER4, PTGFR, PTH1R, PTK6, PTK7, PTPN1, PTPN7

Column: 41419_2024_7045_MOESM4_ESM.pdf-175-PTPRU
Genes (17): PTS, PVALB, PYGB, QRSL1, RAB6A, RAD17, RAD50, RAD54L, RAD54L2, RALBP1, RAP1B, RAP2A, RAPGEF2, RAPGEF6, RARS2, RBL1, RBL2

Column: 41419_2024_7045_MOESM4_ESM.pdf-176-RBM8A
Genes (16): RECQL, RECQL5, RFC1, RFC2, RFC4, RFWD3, RHPN2, RIMKLA, RIMKLB, RIOK2, RIPK1, RIPK3, RIPK4, RNF128, RNF138, RNF144B

Column: 41419_2024_7045_MOESM4_ESM.pdf-177-RNF2
Genes (17): RNF20, RNF5, RNF8, ROR1, ROS1, RPL19, RPS6KA3, RPS6KA4, RPS6KA6, RPS6KB2, RTCA, RTCB, RTEL1, RUVBL2, RXFP1, RXFP2, RXFP3

Column: 41419_2024_7045_MOESM4_ESM.pdf-178-RXFP4
Genes (20): RYK, S100A11, S1PR3, SACM1L, SAE1, SARS2, SCG5, SCN4A, SCTR, SEC14L2, SEPHS1, SEPHS2, SERPINB2, SERPINH1, SF1, SFTPC, SFTPD, SGK2, SHPK, SIAH1

Column: 41419_2024_7045_MOESM4_ESM.pdf-179-SIAH2
Genes (20): NHERF1, SIRT1, SIRT2, SIRT3, SIRT4, SIRT6, SIRT7, SLC12A2, SLC16A1, SLC17A6, SLC18A3, SLC1A3, SLC25A17, SLC25A5, SLC25A6, SLC32A1, SLC4A2, SLC4A7, SLC8A2, SLC8A3

Column: 41419_2024_7045_MOESM4_ESM.pdf-180-SLC9A3R2
Genes (15): SLCO2A1, SLCO4C1, SLK, SMARCAD1, SMC3, SMPD1, SMURF2, SNAP23, SNAP25, SNRK, SORD, SOX9, SPAST, SPHK1, SPHK2

Column: 41419_2024_7045_MOESM4_ESM.pdf-181-SPHKAP
Genes (16): SPTAN1, SREBF1, SRL, SRMS, SRPK3, SSB, SSBP3, SSTR1, ST13, STAT6, STC1, STK10, STK17A, STK17B, STK24, STK26

Column: 41419_2024_7045_MOESM4_ESM.pdf-182-STK32A
Genes (23): STK32B, STK36, STK38, STK38L, STK39, STK4, STX1A, STX2, STX5, STYK1, SUPV3L1, SYK, SYNGAP1, SYT1, TACR1, TAF9, TAFAZZIN, TALDO1, TAOK1, TAOK2, TAOK3, TAP1, TARS1

Column: 41419_2024_7045_MOESM4_ESM.pdf-183-TARS2
Genes (18): TARS3, TDRD9, TEC, TENT2, TESK1, TGFB3, TGIF1, TGM2, THG1L, THPO, THTPA, TIAL1, TIMM17A, TIMM44, TJP1, TJP2, TLK2, TMEM132A

Column: 41419_2024_7045_MOESM4_ESM.pdf-184-TMSB4X
Genes (18): TNFRSF1B, TNIK, TNK1, TNK2, TOMM20, TOMM40, TOP2B, TOPORS, TP53RK, TPH1, TPK1, TPP1, TPX2, TRAP1, TRIM11, TRIM23, TRIM25, TRIM32

Column: 41419_2024_7045_MOESM4_ESM.pdf-185-TRIM33
Genes (16): TRIM5, TRIM63, TRIP12, TRPC3, TRPC4, TRPM6, TRPT1, TRPV2, TSSK2, TSSK3, TSSK4, TTBK1, TTBK2, TTL, TTPA, TUBA1B

Column: 41419_2024_7045_MOESM4_ESM.pdf-186-TUBG1
Genes (16): TUT1, TWNK, TXK, TXN2, TYK2, TYRO3, UBA2, UBA6, UBA7, UBE2A, UBE2B, UBE2D2, UBE2D3, UBE2D4, UBE2E1, UBE2E2

Column: 41419_2024_7045_MOESM4_ESM.pdf-187-UBE2E3
Genes (15): UBE2F, UBE2G1, UBE2G2, UBE2H, UBE2I, UBE2J1, UBE2J2, UBE2K, UBE2L3, UBE2L6, UBE2M, UBE2N, UBE2O, UBE2Q1, UBE2Q2

Column: 41419_2024_7045_MOESM4_ESM.pdf-188-UBE2R2
Genes (16): UBE2T, UBE2U, UBE2W, UBE2Z, UBE3A, UBE3B, UBE3C, UBE4A, UBE4B, UBR1, UBR2, UBR4, UBR5, UCKL1, UCN, UHRF1

Column: 41419_2024_7045_MOESM4_ESM.pdf-189-ULK1
Genes (15): ULK2, ULK3, USO1, VAMP3, VARS1, VARS2, VCP, VDAC2, VIPR1, VPS4A, VPS4B, VRK1, VRK2, VRK3, VTI1B

Column: 41419_2024_7045_MOESM4_ESM.pdf-190-VTN
Genes (19): AQP3, ASL, WARS2, WAS, WNK1, WNK2, WNK3, WNK4, WWP2, XBP1, XYLB, YARS1, YARS2, YES1, YME1L1, YTHDC2, ZNF202, ZNRF1, ZNRF2

Column: 41419_2024_7045_MOESM4_ESM.pdf-191-CEBPE
Genes (22): CORO1A, DNASE2B, EIF1, ERI1, GLUD2, H1-1, H1-2, H1-3, H2AC1, H2AC11, H2AC12, H2AC13, H2AC14, H2AC15, H2AC16, H2AC17, H2AC20, H2AC21, H2AC25, H2AC6, H2AC7, H2AC8

Column: 41419_2024_7045_MOESM4_ESM.pdf-192-H2BC1
Genes (22): H2BC10, H2BC11, H2BC12, H2BC13, H2BC14, H2BC15, H2BC17, H2BC26, H2BC3, H2BC4, H2BC5, H2BC6, H2BC7, H2BC8, H2BC9, H3-4, H3C1, H3C10, H3C11, H3C12, H3C15, H3C2

Column: 41419_2024_7045_MOESM4_ESM.pdf-194-ACTB
Genes (19): AGL, AKR1C1, AKR1C2, APOC4, APOD, ARHGAP26, ARID1B, CALM1, CD36, CEACAM5, CENPB, CLASP1, COL2A1, CSF2RA, CXCL2, DBNL, DONSON, EHF, EML3

Column: 41419_2024_7045_MOESM4_ESM.pdf-195-EPOR
Genes (18): FBXL7, FMR1, FOXK1, GRIN2A, GYG1, H1-8, H2AC18, H2AC19, H3C13, HAPLN1, HCLS1, HEXB, HNRNPA2B1, HOXA13, INTS11, MAPKAP1, MED1, MOCS2

Column: 41419_2024_7045_MOESM4_ESM.pdf-196-MTARC2
Genes (14): NKPD1, NR1H2, NR4A3, ORC5, PAH, PF4V1, PLCB2, PMAIP1, PRIM1, PRIMPOL, RNASE4, RPE, RPL29, SAMHD1

Column: 41419_2024_7045_MOESM4_ESM.pdf-197-SCLY
Genes (19): ACRV1, ACTN4, DRC5, SFXN1, SFXN2, SFXN3, SFXN4, SFXN5, SMUG1, SYNCRIP, TAS1R3, TEAD1, TFCP2, TSN, UPF1, USP9X, WDR1, YAP1, YTHDC1

Column: 41419_2024_7045_MOESM4_ESM.pdf-198-ALG2
Genes (19): ANP32A, ANXA10, APEX2, APOL1, AQP1, AQP10, AQP11, AQP4, AQP5, AQP7, AQP8, ARHGEF12, ARHGEF16, ARHGEF7, ARL14, ASTN2, BBC3, BCAR3, BTN1A1

Column: 41419_2024_7045_MOESM4_ESM.pdf-199-BZW2
Genes (19): CACNA1S, CAPZB, CBR1, CCL20, CCL27, CCR6, CD80, CD86, CDC42BPB, CDH10, CEP170, CLC, CLCN5, CLCNKA, CLTC, CNN2, CNOT6L, CUL5, CUX1

Column: 41419_2024_7045_MOESM4_ESM.pdf-200-CUX2
Genes (20): CYTH1, DCDC2, DEFA1, DEFB1, DEK, DHFR, DNPEP, DOCK6, DOCK7, EDC3, EEF1B2, EEF1D, EEF1G, EFNA1, EGR3, ELF5, EPHX2, ERG, EXOSC4, EXOSC9

Column: 41419_2024_7045_MOESM4_ESM.pdf-201-FAH
Genes (21): FBXW7, FLNB, FN1, FN3KRP, FOXN1, FUS, GAA, GAN, GATA5, GATA6, GCLM, GFM1, GIT1, GMDS, GNL3, GPD1, GRB10, GRIA1, H2BC18, H3-7, HAO1

Column: 41419_2024_7045_MOESM4_ESM.pdf-202-HDAC4
Genes (14): HDGF, HNRNPDL, HNRNPK, HNRNPL, HSD17B3, HSD3B2, HSPA13, IL21, IL23A, IL3, IL5RA, IPO5, IRS1, IVNS1ABP

Column: 41419_2024_7045_MOESM4_ESM.pdf-204-LPIN1
Genes (18): MAP1B, MMP16, MPRIP, MRS2, MT2A, MYF6, MYH3, MYO18B, MYOC, NEIL3, NFIC, NFU1, NMB, NPTX2, NR5A2, NUDC, NUFIP1, OGFR

Column: 41419_2024_7045_MOESM4_ESM.pdf-205-OPTN
Genes (15): ORC1, ORC2, ORC4, OTUB1, OXT, PARK7, PCBP1, PCSK7, PDIA6, PEF1, PGLS, PLAT, PLEKHB1, PLIN3, POLM

Column: 41419_2024_7045_MOESM4_ESM.pdf-206-POMGNT2
Genes (16): POU4F1, PPM1L, PPME1, PPP1CA, PPP2CB, PPP2R1B, PRDX1, PRF1, PRICKLE4, PRL, PSMB9, PSMC1, PSMC2, PSMC5, PSMD1, PSMD12

Column: 41419_2024_7045_MOESM4_ESM.pdf-207-PSMD14
Genes (15): PSME1, PSME2, PSPH, PSTPIP1, PTPN12, PTPRG, PTPRM, PUDP, RANGAP1, RAPSN, RBM7, RBMX, RCBTB1, RCC2, REEP1

Column: 41419_2024_7045_MOESM4_ESM.pdf-208-RELB
Genes (18): REXO1, RFX4, RFX5, RHBDD1, RHCE, RP2, RPA4, RPIA, RPS15, RPS16, RPS18, SAFB2, SCN1A, SEC23A, SEC23B, SEC24C, SEMA3C, SERPINB1

Column: 41419_2024_7045_MOESM4_ESM.pdf-209-SET
Genes (16): SF3B1, SIK2, SLC25A14, SLC25A27, SLC26A5, SLC2A4, SLC2A6, SMC4, SMYD1, SND1, SON, SPICE1, SRGAP2, SRP19, SRP54, SRSF4

Column: 41419_2024_7045_MOESM4_ESM.pdf-210-STAT5B
Genes (19): STAU1, SYNE1, TACR2, TAGLN2, TBC1D4, TCEA1, TFG, TNS1, TOMM6, TPM3, TRIM28, TUBA1A, TUBB3, TXNDC12, TXNDC5, TXNL1, U2AF1, UBXN1, UGDH

Column: 41419_2024_7045_MOESM4_ESM.pdf-211-UGGT1
Genes (13): UGT2B15, UGT2B28, USP11, USP47, VCX3A, VPS13A, VPS33A, VPS33B, VPS45, VSTM4, XPR1, YBX3, YWHAE
